Paper: PMC11967830
Source: Rummagene, which extracts columns of genes from supplementary tables. Genes are given as human symbols even where the study used another organism, and not in the table's order.

Column: ADVS-12-2413546-s001.pdf-6-Reagent
Genes (10): ACOD1 CD68 CD86 GFI1 JUN JUND LHX3 MRC1 PAX7 PRDM1
